Paper: PMC3559337
Gene lists read by software from the paper's tables and supplementary files (Rummagene). Names were converted to human gene symbols, whatever the organism studied; row order is not kept.

Column: pone.0055147.s005.docx-0-Gene
Caption: were normalized to rRNA or glyceraldehyde-3-phosphate dehydrogenase (GAPDH). The primers used are listed in **Table S3**  Primers used in the RT-PCR. Known BCL11B target genes, as well as cycle regulatory- and inflammatory-related genes were amplified by RT-PCR with pairs of gene-specific primers.(DOCX)  Click here for additional data file
Genes (34): BCL6, CCNA2, CCNB1, CCND1, CCND2, CCND3, CCNE1, CCR4, CDKN1A, CDKN1B, CDKN1C, E2F1, E2F2, E2F3, FOS, FOSB, FOSL1, FOSL2, FOXP3, GAPDH, GATA3, HBZ, ICAM1, IKZF1, IKZF2, IL10, IL2, JUN, JUNB, JUND, MYB, PCNA, TP53, ZEB1
